Paper: PMC6465306
Gene lists read by software from the paper's tables and supplementary files (Rummagene). Names were converted to human gene symbols, whatever the organism studied; row order is not kept.

Column: 41598_2019_42448_MOESM1_ESM.xlsx-Fig_1_Koala_decay_rate_of_FCMs-Unnamed_0
Caption: as part of an ongoing state road development study during the sampling period in 20**1**  Dataset 1
Genes (6): DIO3, ACKR2, CENPX, DIO2, UBA7, MAB21L3
